Paper: PMC10243915 (part 1 of 17)
Source: Rummagene, which extracts columns of genes from supplementary tables. Genes are given as human symbols even where the study used another organism, and not in the table's order.

Column: uxad037_suppl_supplementary_table_s1b-table_s3b.pdf-0-ANKRD11
Caption: response to symbionts, defense response to viruses, and transcription coregulator activity (Fig. 1C–F and **Supplementary Table S2**)  Click here for additional data file
Genes (39): MCTS1, MLXIP, ANKRD17, BCLAF3, UBE4B, VIPR2, CLUH, SLC38A6, ANHX, MT-ND4, TRAPPC13, NFU1, MTHFD2, ZNF609, CLIC1, PRDX4, CHCHD1, CHD4, NXT2, CRKL, PLEKHG2, ABHD2, VAT1, PRKCSH, MYH9, NIPSNAP3A, POM121C, PTPRO, CNNM3, GLG1, SERINC3, CKS1B, NFIC, RNF44, SMCR8, PPP2R5D, FANCL, CKS2, SAMD9

Column: uxad037_suppl_supplementary_table_s1b-table_s3b.pdf-1-SETD1B
Caption: response to symbionts, defense response to viruses, and transcription coregulator activity (Fig. 1C–F and **Supplementary Table S2**)  Click here for additional data file
Genes (39): DDX27, ZC3H4, USF3, BICD2, BTBD7, FLII, CEP104, PPARD, CIAO2A, MAZ, BRD3, SLF1, ENGASE, SEPSECS, ROMO1, KIN, EPS15L1, FMR1, PCBP2, AZI2, VGLL4, BLZF1, KNL1, RAB8B, XRN1, AKAP13, VPS13B, CHMP5, POLE4, THRAP3, SLFN12, GMNN, FAM168B, MRPS23, PKD2, YTHDF1, MRPL14, MRPS28, TFEC

Column: uxad037_suppl_supplementary_table_s1b-table_s3b.pdf-2-EXOSC3
Caption: response to symbionts, defense response to viruses, and transcription coregulator activity (Fig. 1C–F and **Supplementary Table S2**)  Click here for additional data file
Genes (40): PTBP2, C6orf89, ZNF184, DGKD, KIF21B, ZNF574, VRK2, HCFC1, AP3D1, COX14, NDUFB2, RBBP8, MRPL15, WDFY1, NHLRC3, PSMA2, ABRAXAS1, CGRRF1, TCEAL8, TMEM123, MLEC, PRPF8, USP25, DHX16, GGA3, SPECC1L, SFT2D1, IL15, UBR4, AKAP7, UQCRQ, STAC2, MS4A4A, TRIM69, L3MBTL2, ORC4, TBL1X, UGGT1, C8orf76, CACFD1

Column: uxad037_suppl_supplementary_table_s1b-table_s3b.pdf-3-MPLKIP
Caption: response to symbionts, defense response to viruses, and transcription coregulator activity (Fig. 1C–F and **Supplementary Table S2**)  Click here for additional data file
Genes (41): YLPM1, TBK1, POLR2A, SCOC, C1GALT1C1, NCOR2, ZNF362, ZNF593, SCRN3, GSTO1, SH3KBP1, KLF13, USP22, UBL5, ACOT13, VCP, MRPL11, GOLGA2, ZUP1, ANXA11, FAM76B, SELENOT, NDC80, TMEM128, CD69, MYL12B, BIRC3, URGCP, CD52, SBNO1, YY1, ARRB1, TRIAP1, EAPP, HAUS5, RABGAP1, MAD2L1, TANK, RGP1, UEVLD, GIMAP2

Column: uxad037_suppl_supplementary_table_s1b-table_s3b.pdf-4-C12orf4
Caption: response to symbionts, defense response to viruses, and transcription coregulator activity (Fig. 1C–F and **Supplementary Table S2**)  Click here for additional data file
Genes (41): FAM111A, RAI1, PPIL4, PLA2G4A, SAP130, TNFSF10, ATXN1L, CHERP, LSM7, MASTL, OTUD5, BRD4, USP7, POLR2K, GIN1, CIAO2B, ZNF518A, THRA, COX7A2, PRR14, TCF20, AHCYL1, LPAR6, AGO1, POT1, TOGARAM1, NUDCD1, NMI, SERPINI1, EOGT, TMEM126B, NKAPD1, FLNB, SPOCK2, RSF1, TMCO1, CEP15, MRPL40, TSC1, GNB1, DERA

Column: uxad037_suppl_supplementary_table_s1b-table_s3b.pdf-5-C18orf25
Caption: response to symbionts, defense response to viruses, and transcription coregulator activity (Fig. 1C–F and **Supplementary Table S2**)  Click here for additional data file
Genes (40): SMIM20, CBL, ZNF222, SFTPC, SEC16A, ATAD2B, ATG4B, EXOC3L2, ALS2CL, CMC2, MGAT5, ITPKB, PNPLA2, MUC8, ETNK1, NIPBL, CLASP1, SC5D, TWF1, RAB1B, ATP2A3, CLPTM1, IFIT5, BAG4, B2M, ARID1A, HIPK2, UCHL5, GIGYF1, ETFRF1, DCAF7, RPL22L1, AAGAB, SRPK2, SKIC8, PGAP1, MNT, BRPF1, DNAJC15, SKI

Column: uxad037_suppl_supplementary_table_s1b-table_s3b.pdf-6-LOC285178
Caption: response to symbionts, defense response to viruses, and transcription coregulator activity (Fig. 1C–F and **Supplementary Table S2**)  Click here for additional data file
Genes (41): MRPS18C, HNMT, RFLNB, CARNMT1, SREBF2, FOXN3, CENPW, EVI2A, MRPL22, FASTKD2, CDIP1, PARP9, FAM193A, TGOLN2, GNAO1, ALDH9A1, GPR65, NAT1, CEND1, ZNF469, ESYT1, ITCH, UBLCP1, CRLS1, NRARP, HINT1, SCAF4, SKA2, KANSL1, SERTAD2, GRK2, STARD3NL, KLF9, BORCS7, ALG6, COXFA4, GPD2, ACTR6, PPP2R2D, PAIP1, ZNF326

Column: uxad037_suppl_supplementary_table_s1b-table_s3b.pdf-7-LAMP1
Caption: response to symbionts, defense response to viruses, and transcription coregulator activity (Fig. 1C–F and **Supplementary Table S2**)  Click here for additional data file
Genes (39): CASP2, TMEM167B, GNB4, ATG5, KMT2E, LAPTM4A, BLTP1, PRKACA, MYNN, CPEB2, METTL4, EP300, CHDH, PTGER1, CAPZA1, MT-ND2, GTF2A1, RPL26L1, MAN2B1, COMMD10, DDX60, NRM, RMDN1, DNAJB12, MFN1, AKNA, TMEM126A, CHST11, ZMYM1, ALG14, HACD4, FAM91A1, AP2A2, FNBP1, NDRG3, UBN1, KAT6A, EML3, REEP5

Column: uxad037_suppl_supplementary_table_s1b-table_s3b.pdf-8-ZNF25
Caption: response to symbionts, defense response to viruses, and transcription coregulator activity (Fig. 1C–F and **Supplementary Table S2**)  Click here for additional data file
Genes (41): CHD8, PDCD6, SNX14, APBB1, IKZF1, TMEM256, PAQR3, EPHB3, BRWD3, TMEM135, ZNF652, EMG1, RHOT1, UPB1, GTF3C2, ATP6V1G1, TTLL12, EEA1, KATNBL1, COMMD3, RFC3, KBTBD8, GAS7, PET117, TAF1D, ST3GAL3, TAMALIN, AP1G1, C4orf33, SMG9, ZNF140, DENND1B, CAPN1, PRKAG2, MT-ATP6, BTLA, DCPH1, IMMP1L, POLR1F, ASB1, HMGB2

Column: uxad037_suppl_supplementary_table_s1b-table_s3b.pdf-9-MAST3
Caption: response to symbionts, defense response to viruses, and transcription coregulator activity (Fig. 1C–F and **Supplementary Table S2**)  Click here for additional data file
Genes (41): COMMD8, CHCHD2, TDRD7, MADD, MINDY3, EXOSC1, CBX3, IFI44, ATP5F1C, SAFB, CAB39L, PYGB, UBA1, NOC3L, ZNRF2, CCNY, TRIP4, ZCCHC10, UBXN7, PIP5K1C, LRR1, EDEM1, NAP1L5, RNF170, DCUN1D5, UHMK1, SMC2, SRSF4, PNPT1, WDR82, TRMT10A, RB1, POLG, COQ8A, ZNF408, CYFIP2, SUPT5H, RTCA, VHL, HIF1AN, TMEM50B

Column: uxad037_suppl_supplementary_table_s1b-table_s3b.pdf-10-RFX1
Caption: response to symbionts, defense response to viruses, and transcription coregulator activity (Fig. 1C–F and **Supplementary Table S2**)  Click here for additional data file
Genes (39): UBAP2, RAMAC, ZNF684, ECT2, CELF1, JAK1, SS18, TAF3, SLC2A13, CAPZA2, PHTF2, HSPA5, CPSF7, NSMCE4A, KRABD3, EPSTI1, NUTM1, GANAB, MRPL13, STK35, NAPG, CIC, ERO1B, SAMD9L, ACTN4, FRS2, PHF5A, USP11, FAM8A1, KMO, COQ5, DBF4, ZNF227, PCGF1, TUBA4B, GMFB, GCNT2, PSMG1, COPA

Column: uxad037_suppl_supplementary_table_s1b-table_s3b.pdf-11-UBOX5
Caption: response to symbionts, defense response to viruses, and transcription coregulator activity (Fig. 1C–F and **Supplementary Table S2**)  Click here for additional data file
Genes (39): PSMD10, GPATCH8, DDX60L, MOB3A, GATAD2B, HNRNPUL1, NAA30, MAML1, SENP7, LRIF1, ANP32A, SOCS7, RPA3, ABCF1, TENT2, YEATS4, NDUFS3, MYL6, LRRC8A, CCDC32, MSANTD4, NDUFV2, COPS4, PSMG4, SOCS4, CACNG6, ASH1L, PCMT1, PMAIP1, ICOS, LAMTOR3, PUS10, TAF1A, HSD11B1L, PEX2, ARAP2, PDCD2, PSMA4, TTC33

Column: uxad037_suppl_supplementary_table_s1b-table_s3b.pdf-12-PHF8
Caption: response to symbionts, defense response to viruses, and transcription coregulator activity (Fig. 1C–F and **Supplementary Table S2**)  Click here for additional data file
Genes (41): PHKA2, PSMC6, NME7, STARD4, EIF4G1, MRPL27, CLSTN1, ACTN1, CS, SF3A1, TRIM6, MGRN1, GMEB2, PRR14L, WASF2, FBXL18, SMARCA4, FAM221A, ELAC1, UQCC3, ATP6AP1, SBF1, JRK, SON, ASB6, SEC11A, DBP, TIMM8B, CTDSP2, LZTS2, LSM1, CLDND1, BIRC7, FAM234A, HPRT1, CTNNBIP1, MBTPS2, HERC1, BCLAF1, C17orf58, SKIC2

Column: uxad037_suppl_supplementary_table_s1b-table_s3b.pdf-13-CDK17
Caption: response to symbionts, defense response to viruses, and transcription coregulator activity (Fig. 1C–F and **Supplementary Table S2**)  Click here for additional data file
Genes (39): SRRM2, MIER1, SESN2, RBM10, SSH1, OBI1, KCTD9, UBA6, ABHD13, IFT57, SLC38A10, ARHGAP32, ZNHIT3, TIA1, TFB2M, SLC8B1, CASP1, RBX1, GLRX, ZNF92, COQ2, SMARCC2, NUDT3, NCOA7, C6orf136, TVP23B, BBS7, DBR1, TMEM131, RGS1, NUP37, RNF19A, PRRC2B, NDE1, MIEF1, MARK4, RSPH3, CCDC146, ARLN

Column: uxad037_suppl_supplementary_table_s1b-table_s3b.pdf-14-EIF4ENIF1
Caption: response to symbionts, defense response to viruses, and transcription coregulator activity (Fig. 1C–F and **Supplementary Table S2**)  Click here for additional data file
Genes (38): E2F6, GRK6, VPS13D, TRMT10C, BCL2A1, BTG3, ABL1, EED, MIER3, LYPLAL1, ZFAT, GADD45GIP1, RNFT1, NAT10, ZCCHC17, PABIR3, CXCL10, NSD3, MRPS14, SPPL2B, GLCE, SLC25A22, NISCH, MAGED1, IFI6, MED4, ZNF268, RPRD1A, HAT1, CASP3, HTATIP2, EEIG2, BLOC1S2, GTF2E1, SAT1, GCN1, DYNC1H1, STX7

Column: uxad037_suppl_supplementary_table_s1b-table_s3b.pdf-15-GATSL2
Caption: response to symbionts, defense response to viruses, and transcription coregulator activity (Fig. 1C–F and **Supplementary Table S2**)  Click here for additional data file
Genes (40): TRAPPC9, SLFN11, RWDD3, CTDSP1, CACNG4, PRP4K, TCTN1, DENND1C, KYNU, SORL1, SNX2, CABIN1, NUMA1, ELOC, RRP15, SF3B6, FBXO4, HIKESHI, FMNL2, MED30, HDAC3, FGFR1OP2, TMEM68, NKTR, PRAG1, GOT2, PRPF6, COPS2, BRD2, SNAPC4, MKKS, TTK, MED13L, DIAPH1, AIM2, SRBD1, SELENOO, TP53INP2, GAK, HMGN4

Column: uxad037_suppl_supplementary_table_s1b-table_s3b.pdf-16-PACS1
Caption: response to symbionts, defense response to viruses, and transcription coregulator activity (Fig. 1C–F and **Supplementary Table S2**)  Click here for additional data file
Genes (40): ARHGAP5, GALE, VPS29, PDIK1L, CCRL2, INTS5, CEP162, GIGYF2, ABHD10, MYH14, TMX1, BUD31, UTP15, PTPRU, DMXL1, ZFP91, CASD1, HDLBP, DRG2, CEP97, ERLEC1, ZSCAN16, RAD54L2, CMC1, DGKA, RTP4, HAUS1, MRPL3, ITGB2, REEP3, CHD1, YIPF4, REST, NOL9, LSM6, SS18L1, WDR43, INPP5A, KLK3, SUB1

Column: uxad037_suppl_supplementary_table_s1b-table_s3b.pdf-17-IFIT1
Caption: response to symbionts, defense response to viruses, and transcription coregulator activity (Fig. 1C–F and **Supplementary Table S2**)  Click here for additional data file
Genes (41): JKAMP, PITPNM2, GPI, CASP8AP2, CD248, SNRPG, KAT7, ORAI2, ZNF782, SGSM2, DNAJB4, HGH1, PIDD1, TECPR1, WDR81, PTPN18, TRIM22, MIGA1, MRPL21, MUS81, ITGAL, UBE2E1, E4F1, IFIT2, TAF11, EFR3A, TMEM65, MED28, ARFGAP2, TMEM258, UNC50, PIK3CD, TNPO2, E2F5, SLC35A1, LYSET, BLOC1S1, LCOR, MED25, LARP4, THAP4

Column: uxad037_suppl_supplementary_table_s1b-table_s3b.pdf-18-GNAI3
Caption: response to symbionts, defense response to viruses, and transcription coregulator activity (Fig. 1C–F and **Supplementary Table S2**)  Click here for additional data file
Genes (40): LMF2, MDH1, RIPOR1, SF3B4, COX7B, SCAP, FARSA, SF3B3, HSPA14, POLB, ANXA1, ZNF280C, ALDOC, RXRA, GCH1, ZNF230, CDC27, TMEM218, PRPF40A, ZRANB2, ARF3, RICTOR, CD2AP, TMEM60, MED22, RNPC3, GPN3, SEMA3F, ZHX1, PTAFR, ALDOA, SYMPK, COG6, VAMP7, NUDT15, SLC30A1, AMN1, CHUK, GNL3L, UQCR11

Column: uxad037_suppl_supplementary_table_s1b-table_s3b.pdf-19-CEP135
Caption: response to symbionts, defense response to viruses, and transcription coregulator activity (Fig. 1C–F and **Supplementary Table S2**)  Click here for additional data file
Genes (40): CRYZ, SPEN, SLC35B3, PDCD10, RNF4, CEPT1, TNRC18, CRCP, PRODH2, MIS18A, TAOK3, RASL10B, APBA2, MSMO1, SGO2, MTMR6, EMC2, ANKZF1, PRPS2, RWDD1, PPP1R21, ICAM3, QRICH1, MFNG, SEMA4D, MEF2D, PITPNC1, ZNF142, NCEH1, C9orf72, ZNF26, ZMAT3, CACTIN, LRP10, GSKIP, EP400, CRY2, SMPD1, ENTREP3, FBXO8

Column: uxad037_suppl_supplementary_table_s1b-table_s3b.pdf-20-HNF1A
Caption: response to symbionts, defense response to viruses, and transcription coregulator activity (Fig. 1C–F and **Supplementary Table S2**)  Click here for additional data file
Genes (40): SQSTM1, EHD1, CAPN13, RECQL5, KDM1A, MEGF8, CSNK2A2, SMIM30, MAP7D1, ANKRD33B, DYNLT2B, ZNF446, PIKFYVE, DFFA, GBP3, SNAPC2, SIKE1, IFIT3, MINDY1, RHOT2, ADD1, ATXN2, SAMD11, PI4KA, TRAPPC6B, DPY30, SLC35D1, SS18L2, NFKB1, LARP4B, CEP120, TIMM10, IL18, MED14, DMAC1, DSTYK, HES4, SNX6, HM13, ACSL3

Column: uxad037_suppl_supplementary_table_s1b-table_s3b.pdf-21-DPM1
Caption: response to symbionts, defense response to viruses, and transcription coregulator activity (Fig. 1C–F and **Supplementary Table S2**)  Click here for additional data file
Genes (40): ADM2, FOXJ2, C2orf76, BTBD3, SAMD1, BRAP, COX16, ZNF8, ZNF264, ETAA1, WTAP, HPF1, MAP3K3, REPIN1, NIF3L1, MAP4K3, GPR157, MPV17L, SATB1, TBC1D15, UBE2D4, PRPF39, IMPA1, CUL5, FBRSL1, MTHFD2L, PLOD3, TMEM116, MED26, CD48, CALML4, CREBBP, WDR6, MZT1, CIBAR1, CPNE8, KDM4B, SMUG1, CD164, IFIH1

Column: uxad037_suppl_supplementary_table_s1b-table_s3b.pdf-22-CCNA2
Caption: response to symbionts, defense response to viruses, and transcription coregulator activity (Fig. 1C–F and **Supplementary Table S2**)  Click here for additional data file
Genes (38): VRK1, SAMD4A, FAM13A, SMCHD1, BCKDHA, HS6ST1, IRGQ, CCNI, TTC14, THAP1, MICU2, ZNF14, DMXL2, STAMBPL1, OSBP, PRRC2A, CRTC2, BPTF, STRN3, GIT1, GPR153, RPS27L, MACROD2, TSPAN9, SLC4A7, TAPT1, AARS2, ARHGAP1, ZBTB41, PHGDH, ASXL2, MSN, TRIM4, LY96, FAR1, CAD, JAK2, ZFAND6

Column: uxad037_suppl_supplementary_table_s1b-table_s3b.pdf-23-DDX46
Caption: response to symbionts, defense response to viruses, and transcription coregulator activity (Fig. 1C–F and **Supplementary Table S2**)  Click here for additional data file
Genes (37): ARCN1, PIK3AP1, KPNA6, UBTF, TATDN2, MAVS, WDR37, KGD4, ZNF557, PLCB2, ARL8B, IFT80, ZFYVE1, CYCS, ZMIZ1, CTCF, ADSS2, SIN3A, NFE2L3, MROH6, STAP1, MRPL1, EDC3, STRIP1, NDUFB3, MBD6, LYRM1, DPH3, SMC4, EDC4, CDC40, NMD3, CCDC82, KIAA0513, ANKRD13C, SEC22A, COPS5

Column: uxad037_suppl_supplementary_table_s1b-table_s3b.pdf-24-ZNF587
Caption: response to symbionts, defense response to viruses, and transcription coregulator activity (Fig. 1C–F and **Supplementary Table S2**)  Click here for additional data file
Genes (38): DRAP1, HERC6, LARP1, SPRED3, NOL4L, VAMP8, FGL2, BLOC1S6, IRF2BP2, ETFDH, TMBIM6, PLSCR1, CRB3, MLLT6, WIZ, ZC3H12C, TRNT1, ZNF384, DBI, UCHL3, LMO2, VPS11, TNFSF13B, DECR2, IDH3G, TRMT11, WWP2, TRAF3, NCR2, NAA60, SLC25A16, EEF1AKMT2, ARRDC3, IL17RA, ZNF627, MYO9B, USP20, NCOR1

Column: uxad037_suppl_supplementary_table_s1b-table_s3b.pdf-25-GSK3A
Caption: response to symbionts, defense response to viruses, and transcription coregulator activity (Fig. 1C–F and **Supplementary Table S2**)  Click here for additional data file
Genes (37): EIF2AK2, NCOA6, RAP2C, PDHX, RAD51AP1, NPIPA1, MAU2, HADHA, TTF2, OTUD6B, NDUFA5, ALKBH5, ZNF780A, GLRX3, RNF7, PTPN1, CMPK2, ZNF48, ZNF275, MAP3K12, TOMM40, PTBP1, RBM18, SNX4, BRD10, NCBP1, RFX3, MRPS16, CNOT1, EIF2S1, ENO1, ISG15, DELE1, EPRS1, ARL5B, FAM222B, MMP28

Column: uxad037_suppl_supplementary_table_s1b-table_s3b.pdf-26-DNAJC19
Caption: response to symbionts, defense response to viruses, and transcription coregulator activity (Fig. 1C–F and **Supplementary Table S2**)  Click here for additional data file
Genes (38): TESK1, EHMT1, GOLGA3, MAD2L1BP, UBXN4, ENDOV, TLE3, ERI2, ACACB, PITPNB, S100A8, BATF3, TMEM167A, PTRHD1, FHIP2A, ZBTB26, WIPF2, RANBP3, CYSLTR1, SFSWAP, TMA16, ARV1, CD58, CLEC4D, NOP2, CHIC1, MAPK11, DRAM2, DCHS1, RSAD2, AGL, KRI1, VAMP5, COX6A1, SF3B2, ABCA1, SEC24C, NABP1

Column: uxad037_suppl_supplementary_table_s1b-table_s3b.pdf-27-VBP1
Caption: response to symbionts, defense response to viruses, and transcription coregulator activity (Fig. 1C–F and **Supplementary Table S2**)  Click here for additional data file
Genes (41): LYSMD2, UHRF2, VPS37C, BLVRA, SIK3, COX7C, RAB5B, FOXK1, KAT8, MASP1, CCNH, ARVCF, NFATC3, ALDH3A2, ALG5, EEF1E1, PCNA, TXNDC17, IFI44L, UACA, DNAH6, TMC8, TXNDC9, ZNF700, SNX9, SLIRP, NLRP1, GZMA, DDX59, THOC7, ABHD12, MPP7, NCOA1, AMPD2, NEK4, NRIP1, SMAP2, NKAP, ZNF320, KIF3C, KLHDC4

Column: uxad037_suppl_supplementary_table_s1b-table_s3b.pdf-28-VPS52
Caption: response to symbionts, defense response to viruses, and transcription coregulator activity (Fig. 1C–F and **Supplementary Table S2**)  Click here for additional data file
Genes (38): SPPL3, GNAI2, COMMD6, TTC12, BBS10, IMPA2, SPATS2L, ZNF510, THAP2, CHAC2, INTS3, RPS15A, DENND4B, NSFL1C, MBIP, ZYG11B, FBXO30, FIZ1, PARP15, MAPK3, UBE2A, COG1, UQCC6, SUZ12, JMY, NEDD8, C18orf21, RASEF, YTHDF3, SEC63, CAMTA2, STYX, ATP5MK, ECHDC1, ZBED3, MRPL58, ESCO1, DNAJB1

Column: uxad037_suppl_supplementary_table_s1b-table_s3b.pdf-29-C21orf91
Caption: response to symbionts, defense response to viruses, and transcription coregulator activity (Fig. 1C–F and **Supplementary Table S2**)  Click here for additional data file
Genes (41): CDS2, HMGXB3, MORC3, SRP14, UPRT, SLC7A8, NUSAP1, ACTR8, KLF7, BAZ2B, SGPL1, INF2, SELENOH, AP1B1, UBIAD1, PIGA, PPARA, DNAJA1, COPS9, AP4S1, GRIN2C, HSP90B1, NELFCD, ORC5, TMX3, NCOA2, EFCAB7, AKAP8L, ATG3, RFX7, VPS37A, PTPN6, IL17RC, TBC1D14, ARHGEF16, THAP5, XPO5, PHF11, RPS7, LYSMD3, HERC5

Column: uxad037_suppl_supplementary_table_s1b-table_s3b.pdf-30-SMARCC1
Caption: response to symbionts, defense response to viruses, and transcription coregulator activity (Fig. 1C–F and **Supplementary Table S2**)  Click here for additional data file
Genes (39): PIGR, VCL, ZDHHC17, EPS8, PRKAR2A, FUBP3, TSHZ1, RPS27, FBXO28, CCDC125, CSNK1A1, PI4K2A, MMADHC, INO80, AKR1C3, TM2D3, TBC1D23, JARID2, UBE2R2, TSLIG2, MSTO1, ZBTB7A, RFXAP, TYW3, WAS, NPEPPS, MTERF3, TTLL4, STAT6, DAG1, SYF2, MYOZ3, ATP5MJ, CSNK1G3, SYNRG, ELOA, CSNK1D, SLC30A6, ZNF219

Column: uxad037_suppl_supplementary_table_s1b-table_s3b.pdf-31-NUTM2B
Caption: response to symbionts, defense response to viruses, and transcription coregulator activity (Fig. 1C–F and **Supplementary Table S2**)  Click here for additional data file
Genes (41): EPS15, SEC14L1, SORBS1, DDX50, EAF2, TNKS2, SUMO1, IFI27, SLC25A46, RAB11FIP1, CFAP410, SAP30, EXOC5, NFATC1, NR6A1, ATAD3A, SLC9A1, PPM1G, CHORDC1, CSTA, SFR1, BCL11B, TATDN1, RPS6KA5, GOLIM4, ERH, MRPL47, CLNS1A, GOLT1B, CEP20, KLHL3, PLEKHF2, ARGLU1, VARS1, GIT2, HSPA13, MTX2, CKAP5, CLK2, DCTN1, ZNF398

Column: uxad037_suppl_supplementary_table_s1b-table_s3b.pdf-32-MOCS2
Caption: response to symbionts, defense response to viruses, and transcription coregulator activity (Fig. 1C–F and **Supplementary Table S2**)  Click here for additional data file
Genes (41): SRP19, UTP23, FAM199X, SIGLEC10, PTP4A1, TMEM109, WIPI2, TIFA, RPL27, POLR3GL, C1QB, AATF, SND1, DHPS, TAFA1, SRP68, BMPR2, MACIR, TIGD7, DBT, MINK1, DCAF5, APTX, LUZP1, TEX261, OS9, SLC22A3, WBP11, XRN2, SLC30A9, ADAT1, SEC31A, NDUFA6, ARAP3, MRPL46, COA6, KIF11, RNF139, FABP5, CDKN2C, JMJD8

Column: uxad037_suppl_supplementary_table_s1b-table_s3b.pdf-33-CFAP157
Caption: response to symbionts, defense response to viruses, and transcription coregulator activity (Fig. 1C–F and **Supplementary Table S2**)  Click here for additional data file
Genes (38): SPHK2, WWC3, FBRS, ZWILCH, NAA20, RFK, CDAN1, INTS1, LZTFL1, SPAST, TIGIT, RIGI, VPS36, RITA1, VPS26A, SRRT, ZNF12, LAP3, VCPIP1, CKAP2, SNX16, MGAT5B, SCO2, PLBD2, PROCA1, SPDEF, RAB28, BORA, HAUS6, ZCRB1, DCLRE1A, VPS54, PSMC2, EIF3L, MTFR2, CCT2, C5orf24, POLR1B

Column: uxad037_suppl_supplementary_table_s1b-table_s3b.pdf-34-PTTG1
Caption: response to symbionts, defense response to viruses, and transcription coregulator activity (Fig. 1C–F and **Supplementary Table S2**)  Click here for additional data file
Genes (40): ZGPAT, CTSA, SIRT5, ARID4B, KLHL15, ZNF407, TCF7L2, DNAJB9, DEK, PLGRKT, EPHA1, TPRN, DCTN5, KATNA1, RNF216, TRUB2, RAP2A, PSMD2, CLASRP, PAK1IP1, GLRX2, CD86, UQCR10, AP3S1, ZNF658, HIP1, CLEC4A, SLC16A10, PARP11, EPC2, SKIL, NDUFS4, RCBTB1, PRDM2, CAMK1D, SCYL1, SMOC1, NLRX1, ABCE1, HIBADH

Column: uxad037_suppl_supplementary_table_s1b-table_s3b.pdf-35-TMTC4
Caption: response to symbionts, defense response to viruses, and transcription coregulator activity (Fig. 1C–F and **Supplementary Table S2**)  Click here for additional data file
Genes (41): OIP5, PPA2, FNDC3A, USP18, TUBGCP2, PLCD3, SORBS3, TMED2, SH3BP2, HYOU1, TOE1, RECK, CBX5, SPRR4, PTOV1, TMF1, ZKSCAN7, PAK4, INPP5B, SASS6, FBXW2, RHNO1, OSTM1, UNC119B, MAGOHB, TOMM5, TAF13, RSL24D1, TAF6, BTBD8, ANKRD49, GON7, MEX3A, CENPU, SEMA7A, PHYKPL, SPTBN1, ZNF708, ZNF350, C1D, AREL1

Column: uxad037_suppl_supplementary_table_s1b-table_s3b.pdf-36-DPH6
Caption: response to symbionts, defense response to viruses, and transcription coregulator activity (Fig. 1C–F and **Supplementary Table S2**)  Click here for additional data file
Genes (39): HIBCH, OAS1, PSMD14, DNAJC16, CKLF, NRAS, ZNF740, CTDNEP1, MRFAP1L1, MUC6, TMTC3, MT-CO1, GPR107, RIN2, ANP32E, AKAP11, RNF115, DNAJB14, PDCD11, STT3A, FBXO42, ZNF592, DESI2, POLI, RPL9, STAT1, RPL39, PRC1, RSAD1, NRGN, SP3, FHAD1, CTSL, EIF4E, PPIL3, BLTP2, RBFA, ADAM15, ABLIM1

Column: uxad037_suppl_supplementary_table_s1b-table_s3b.pdf-37-EMC10
Caption: response to symbionts, defense response to viruses, and transcription coregulator activity (Fig. 1C–F and **Supplementary Table S2**)  Click here for additional data file
Genes (41): RHPN1, RPL39L, PPP5C, DRC4, SEC11C, VEZT, NSUN5, UBXN8, FPGT, CCDC14, USP9X, TNFRSF17, CMTR2, TAF7, WDR44, FUT6, RHOQ, PACRGL, NCK1, SHLD2, FSD1L, LACC1, TMC6, NCBP3, IL7, RPE, TRMT61A, NDUFB7, AP1M1, RPS17, ZNF267, CCDC34, IARS1, GAA, INSR, TCF25, PLAC9, NLN, IER3IP1, MRPL50, PSMB7

Column: uxad037_suppl_supplementary_table_s1b-table_s3b.pdf-38-GPBP1
Caption: response to symbionts, defense response to viruses, and transcription coregulator activity (Fig. 1C–F and **Supplementary Table S2**)  Click here for additional data file
Genes (39): SLC35A5, GMIP, TRAT1, GNAQ, CMIP, PACSIN2, CPOX, DOCK4, HOXA1, ZNF205, RIN3, MAML3, ZSCAN26, DTX3L, MROH1, PPP1R12A, DCUN1D4, MEPCE, HNRNPUL2, RTEL1, DYNLL2, POMP, SLC66A3, DOCK2, NDOR1, SRP9, CETN3, TSPYL2, RCHY1, MCEE, ETFA, GNL1, WDR1, JMJD1C, ZBTB40, NIPSNAP2, CALHM6, P2RX7, KPNA1

Column: uxad037_suppl_supplementary_table_s1b-table_s3b.pdf-39-ARL6
Caption: response to symbionts, defense response to viruses, and transcription coregulator activity (Fig. 1C–F and **Supplementary Table S2**)  Click here for additional data file
Genes (40): ZBTB33, HERPUD2, ANAPC10, ITGAM, ZNF736, N4BP2L1, SCN3A, ARHGEF7, PARD3B, RB1CC1, AGO2, SAMSN1, TGS1, ZDHHC21, UBA3, MYADM, IKZF5, HNRNPC, NFYB, FAM3C, DERL2, MRPL44, TADA2B, GPR137, SF3B5, CSNK2A1, GTF2H5, PYROXD1, TALDO1, CBFB, ARL13B, BIRC2, HMGA1, SLC25A35, GATD1, BMS1, TCEAL1, SLC35A4, SEMA6B, SIRT3

Column: uxad037_suppl_supplementary_table_s1b-table_s3b.pdf-40-LOC100996255
Caption: response to symbionts, defense response to viruses, and transcription coregulator activity (Fig. 1C–F and **Supplementary Table S2**)  Click here for additional data file
Genes (39): PCYOX1, TBC1D10B, PSMA3, TENT4B, HGSNAT, RBM45, TCF7, CEP57, C6orf62, NAB1, ZPR1, HENMT1, SHPRH, NAA38, POP4, HDAC11, DNMT3A, ATP5PF, GAPVD1, KLF16, BAP1, BRICD5, KHSRP, TIMMDC1, IFT20, GAL3ST4, TSPAN18, CDC37L1, TMEM156, KDM4A, PRXL2C, COMMD2, RRM2B, MAP3K1, NTRK3, AVPR1B, OTULINL, PSMB6, TPM4

Column: uxad037_suppl_supplementary_table_s1b-table_s3b.pdf-41-GTPBP3
Caption: response to symbionts, defense response to viruses, and transcription coregulator activity (Fig. 1C–F and **Supplementary Table S2**)  Click here for additional data file
Genes (41): COA1, DNASE1, SCAMP2, SLA2, FEM1C, STX16, SENP1, KIF21A, ATAD3B, CENPQ, ZZEF1, MYO15B, SURF4, ABCF3, RRAGB, PES1, ASB10, SPRTN, UBE2Q1, SUPT6H, TET3, NEDD1, MBOAT7, IRS2, MMS19, ABAT, RNASEH2C, ARL14EP, RALBP1, HELQ, ATP6V0D1, TBCEL, WDR59, PPP1R10, ATP11C, MYO1C, CSTF2T, WDR73, HAUS3, ATP6V0E1, FAM114A2

Column: uxad037_suppl_supplementary_table_s1b-table_s3b.pdf-42-FBXO6
Caption: response to symbionts, defense response to viruses, and transcription coregulator activity (Fig. 1C–F and **Supplementary Table S2**)  Click here for additional data file
Genes (39): CDK12, RPS6KB1, C1orf52, CHN1, FOXN2, SMIM26, COX19, DNAAF5, RGL1, SUCO, TMEM243, RPL35, SLC2A4RG, ERCC2, FBXO5, ACP4, ZBTB4, PSMA7, GGPS1, NFKBIA, PXMP4, KAT2B, PPP2R3C, ITGAV, ZMPSTE24, ZNF57, PARP12, DNAJC11, AKT2, ELOVL6, PDIA4, DYRK2, ADAM33, ST3GAL6, BPNT1, FAM135A, ZDHHC7, TMEM184A, NUMBL

Column: uxad037_suppl_supplementary_table_s1b-table_s3b.pdf-43-HHLA1
Caption: response to symbionts, defense response to viruses, and transcription coregulator activity (Fig. 1C–F and **Supplementary Table S2**)  Click here for additional data file
Genes (41): NEFL, APOE, THAP9, FHIP2B, PUF60, PTGS1, TSR1, THAP12, CAPZB, MT-CO2, FTO, CHM, MYL12A, SMARCAD1, SNAPC3, H2AZ1, MAPK6, AARS1, ZSWIM8, MED12, NDUFAF4, ACAT1, BST2, HAPLN3, TMEM144, UPF1, MSRB3, CHD3, EFTUD2, CEP128, ZNF22, PAX8, NIBAN1, ZNF260, MON2, GIPC3, NECAB3, EID3, SLC16A6, PCDHB13, DUT

Column: uxad037_suppl_supplementary_table_s1b-table_s3b.pdf-44-VAMP4
Caption: response to symbionts, defense response to viruses, and transcription coregulator activity (Fig. 1C–F and **Supplementary Table S2**)  Click here for additional data file
Genes (37): C18orf54, CFAP36, AXIN1, SYTL1, LAPTM5, C5orf15, BRCA2, NDUFAB1, CCDC88B, PRIM2, MRPL36, SSR1, PCBD1, EEIG1, ZNF449, GSN, MEIOC, DNAAF2, PSMB8, RPS29, EHD3, ZNF75D, IRF7, GPATCH2, GATA4, TBCE, DMWD, RASA1, PHKG1, IFI16, ITPR2, SYDE1, GNAZ, TSLIG1, IRF6, TCEANC, TRIM62

Column: uxad037_suppl_supplementary_table_s1b-table_s3b.pdf-45-SYNCRIP
Caption: response to symbionts, defense response to viruses, and transcription coregulator activity (Fig. 1C–F and **Supplementary Table S2**)  Click here for additional data file
Genes (35): DCUN1D3, DNHD1, CEACAM1, GINS1, SMG6, EME2, UBR1, UTP18, TNRC6B, TEAD4, PGGT1B, MRPL32, CAMLG, KRTAP5-8, GABPA, DUSP11, C9orf85, TMEM14A, TIPE1, PSTPIP1, MXRA8, UTP11, ZNF500, EXOC1, ZNF180, POLR3K, SLC6A17, ARFIP1, KLHDC7B, DVL3, MSRA, PCNP, XRCC1, CCDC112, SLX4

Column: uxad037_suppl_supplementary_table_s1b-table_s3b.pdf-46-ST8SIA1
Caption: response to symbionts, defense response to viruses, and transcription coregulator activity (Fig. 1C–F and **Supplementary Table S2**)  Click here for additional data file
Genes (39): CUX1, TRIM33, TOP3A, BABAM2, SH3GLB2, PECR, TBPL1, ZMIZ2, RRBP1, TMEM87B, APBA3, SGMS1, GEN1, DDX11, ACO1, TRAP1, POC5, PLEKHM1, STXBP3, IGDCC3, MICU3, GATA2, SCMH1, RPF1, CDC7, NUP88, SPG21, PNRC1, FAS, ANAPC4, ZNF277, PIGF, TBC1D2B, SLC71A2, CCAR2, USP16, GEMIN2, RAB40C, PNPLA8

Column: uxad037_suppl_supplementary_table_s1b-table_s3b.pdf-47-RASSF2
Caption: response to symbionts, defense response to viruses, and transcription coregulator activity (Fig. 1C–F and **Supplementary Table S2**)  Click here for additional data file
Genes (40): TECR, ZNF212, PNRC2, EIF5, ZBP1, TOR1B, MAP1LC3A, SGSH, AP1S1, TUBE1, SLU7, TBCA, RCN3, ISG20L2, DLD, FAM149B1, SFXN5, MED13, RADX, SLC22A25, VPS28, TGDS, CNTROB, COPS8, EMSY, GON4L, ZNF783, ADAM9, ICE2, NUDT1, AUTS2, VWA8, NOXA1, EIF3J, KLHL9, ACBD5, PANK2, TMBIM4, LRRC8B, SMC6

Column: uxad037_suppl_supplementary_table_s1b-table_s3b.pdf-48-TMEM161A
Caption: response to symbionts, defense response to viruses, and transcription coregulator activity (Fig. 1C–F and **Supplementary Table S2**)  Click here for additional data file
Genes (40): PRMT3, MED15, FAIM, FBXO22, HIGD1A, MUC5AC, FBXL20, NUDT21, TBC1D19, LYPLA2, VIPR1, STK10, IP6K1, DOLPP1, SSH3, LDHA, TIGAR, MITD1, SIRPA, LTBP3, LENG8, TSC2, S100A9, GORAB, HNRNPLL, SLC25A11, KNOP1, SOWAHC, TCAIM, SNRPF, SLC25A33, SLC39A9, PDE6D, IGF2R, PPP1R9B, HSD17B12, ZBTB16, ZNF316, OCIAD1, PAFAH1B1

Column: uxad037_suppl_supplementary_table_s1b-table_s3b.pdf-49-MYL6B
Caption: response to symbionts, defense response to viruses, and transcription coregulator activity (Fig. 1C–F and **Supplementary Table S2**)  Click here for additional data file
Genes (37): LYPD3, IGF1R, CERS2, CXXC1, TUBA4A, UGCG, POU2F1, EZH2, BICRAL, EID2B, MFSD11, SEMA4C, GATAD1, ANKRD13D, RPL31, NAE1, PCED1A, STAT5A, WASF1, TYK2, ZFAND1, RASAL3, ZNF654, CD28, TRIM28, TMEM209, PLAC8, COX5B, ZNF567, GADD45B, TASOR, MTG2, KCTD18, TMPRSS2, SLC45A4, AP2A1, LMF1

Column: uxad037_suppl_supplementary_table_s1b-table_s3b.pdf-50-MGME1
Caption: response to symbionts, defense response to viruses, and transcription coregulator activity (Fig. 1C–F and **Supplementary Table S2**)  Click here for additional data file
Genes (39): CYREN, NBN, TNPO3, FCHO1, NUDT2, IFNG, BTBD10, QNG1, TSNAX, INTS13, SLC30A3, NUDCD2, ARID2, SLC39A8, RPRD2, PDGFB, PDZD4, WNK1, RCOR2, JRKL, CSNK1G2, ASB16, TEAD2, DUX1, HSPA12A, UBE2N, TLR3, ZNF106, SEMA5A, TPMT, SSH2, DPEP2, CAMKK1, DCTN6, RABEP1, MZT2B, SCUBE3, SMIM19, ZNF467

Column: uxad037_suppl_supplementary_table_s1b-table_s3b.pdf-51-HTRA3
Caption: response to symbionts, defense response to viruses, and transcription coregulator activity (Fig. 1C–F and **Supplementary Table S2**)  Click here for additional data file
Genes (41): HMGCS1, SLC7A6, PEX5, ANKRA2, NDUFA8, COXFA4L3, ZWINT, RPN2, TEX2, INPP4B, SLC25A30, LY6E, COASY, CEP85L, FAM241A, CRTC1, ATP6V0A1, TCOF1, ZDHHC13, DR1, ATG2A, MOB3C, GRIN1, FKRP, MRPL17, LGI2, WASHC3, BRAT1, PLXDC1, STAU2, IPO13, ZZZ3, ZSWIM9, CEP250, ACVR1B, LARP7, ITSN1, RTCB, SLC22A31, TMEM63A, ST3GAL1
